Source: Rummagene, which extracts columns of genes from supplementary tables. Genes are given as human symbols even where the study used another organism, and not in the table's order.

Genes (104): COMP, OASL, UPP1, TLR2, RSAD2, HCK, OLAH, IRF7, OAS3, ANKRD1, MYOT, IFI6, TYMP, CAMK2N1, IRS2, CXCL2, APOD, TRIM14, CXCL6, PRELP, AOX1, IKZF2, SEC14L2, SLC16A12, IGFBP2, IFIT2, LAMP5, ETS1, FAM167A, BIRC3, IL18, IL34, H2AJ, MGLL, PAX9, PRR15, C5AR1, TNS4, THEMIS2, TMEM184A, GFPT2, PMAIP1, ENC1, GMPR, OAS1, GCLC, CNR1, CXCL5, CMPK2, ARHGEF28, CADM3, BMP6, ISG15, IFI27, IFI35, ITGA5, AFAP1L1, SAMHD1, CXCL3, PYGB, FSTL3, CRLF1, NEBL, UCN2, RELB, CXCL1, TIPE3, DIXDC1, OAS2, IFIT1, TMEM255B, MT2A, BST2, HERC6, CXCL8, APOL2, CCL20, NR2F1, NPAS2, GADD45B, MX1, SLC7A2, TMEM164, DUSP5, CYP7B1, MEFV, IFIT3, PLSCR1, NFKBIA, ARHGEF18, MCTP1, CITED4, NAV2, CIMAP1B, SP110, ICAM1, HIP1R, PARP12, APCDD1, EMP1, BCAR3, ERRFI1, ADRA1B, HCN2
Column: 41419_2022_5262_MOESM6_ESM.xlsx-Fig_2C_-_191-RNF4_Dependent-Unnamed_0
Caption: as genes that require RNF4 for their mRNA expression (Fig. 2C–F and Supp. Table **S1**)  Table S1

Genes (75): SEMA3D, MXRA5, EPGN, PER3, LNP1, NTRK3, LANCL3, CADM1, FGFR2, SEMA3A, RFX2, CD36, PTPRZ1, CSF2RB, MYH10, TMEM200A, RASSF2, TRH, LRRC17, CACNA2D1, TTN, ERMN, DIPK1A, INSYN1, SAMD3, KCNAB1, ADAMTS1, LGI4, ACVR1C, PKNOX2, AKR1B10, SPTLC3, HGF, KALRN, PSD3, ANK3, SLC2A12, NET1, MSR1, F2RL2, FAT3, STYK1, ADGRL2, TRIM67, PALMD, ODAD2, STOX2, NEK10, ARHGAP28, PLA2G4A, LYPD1, PARD6G, OCLN, LRRN4CL, GALNT16, CYFIP2, RGS5, EXOC6B, PPFIA4, SYTL2, WDR17, PTGFRN, CLCA2, IGSF1, MASP1, ITGB8, IFTAP, DBP, TRO, SPEG, CCND2, THBD, RASSF9, MAF, IL13RA2
Column: 41419_2022_5262_MOESM6_ESM.xlsx-Fig_2C_-_191-RNF4_Dependent-Unnamed_1
Caption: as genes that require RNF4 for their mRNA expression (Fig. 2C–F and Supp. Table **S1**)  Table S1

Genes (43): PF4, ZFP36, TRABD2B, ARRDC2, ADPRHL1, SHISA9, B3GNT5, ZBTB16, CIDEC, KIAA0040, TIMP4, GLUL, FPR1, ALPL, SAA1, RGCC, ZHX3, PCDH9, PER1, CHST2, PTGER2, CALCOCO2, OMD, FBN2, PLXNA2, NPTX1, CORIN, OSBPL5, TRNP1, ABLIM2, DUSP1, SAA2, CX3CL1, CPM, COL8A1, CYP19A1, TSC22D3, FKBP5, INSC, NRCAM, UPP1, GLDN, CCN4
Column: 41419_2022_5262_MOESM6_ESM.xlsx-Fig_2C_-_58-RNF4_Independent-Unnamed_0
Caption: as genes that require RNF4 for their mRNA expression (Fig. 2C–F and Supp. Table **S1**)  Table S1

Genes (15): CIART, STARD5, GAP43, MEST, DPP4, PADI2, ZMIZ1, LOXL2, MAP3K7CL, MN1, FLG, GJA1, NCKAP5, MMP2, PAMR1
Column: 41419_2022_5262_MOESM6_ESM.xlsx-Fig_2C_-_58-RNF4_Independent-Unnamed_1
Caption: as genes that require RNF4 for their mRNA expression (Fig. 2C–F and Supp. Table **S1**)  Table S1

Genes (607): MSL1, LDHC, GREB1, VSIG10, ZDHHC6, ZNF814, KLHL12, CCDC117, BRPF3, PRTG, AKR1B15, PSORS1C1, OPN3, AOC2, TNIP3, PTPRU, OSGIN1, PHLDA3, PNMA8A, IL18, ALS2, GRK3, CNTF, MT1M, JUNB, TNFSF14, TMEM253, GABARAPL1, RNF44, GNPDA1, CLSTN3, TTC12, MTMR3, SLC6A8, CATIP, RARRES1, DCLK2, AKR1B1, PDPN, SINHCAF, DDI2, PTCHD4, NIPA1, MAP3K2, RHEBL1, CDC23, PDGFA, GTPBP2, NQO1, TMEM205, TNFSF15, APOL2, ABCC3, SLC7A1, KCNE3, AQP11, BLNK, TDP2, ORAI3, P2RY1, CYB5R4, WNT10B, FTL, INPP5J, SALL4, GADD45G, TRIM16, BMF, SPPL3, TREM2, NEURL2, SGPL1, EBAG9, C2orf68, USP28, CXCL3, AGTRAP, IKBKE, DNM1, SLC29A1, MMD, TLR1, TXNDC12, PPM1H, MARCHF8, C14orf39, TTYH3, CXCL5, SAT1, ZNF586, ETV3, APH1B, TRIM32, MT-ATP8, OSGEPL1, INHBC, ZBED8L, CNOT6, FOXP4, YIPF1, DENND2D, AKR1B10, NRCAM, VGLL4, RIT1, OLAH, VAC14, TGIF1, FLVCR2, ZBTB5, ZNF382, ZCCHC3, LONRF1, P2RX6, AMER1, CCNJ, SASS6, C3, LRP4, CNOT11, BEX2, PPME1, IST1, KLHL38, CSDC2, TNRC6A, DRC10, ZBTB20, NINJ1, BTG2, ZBTB18, RAPGEFL1, CNOT1, NMB, ACOT13, MT1F, PAIP2, BAZ2B, TBCCD1, TRAPPC10, RAPSN, MT1H, BEND7, PLK2, ACER2, PTK2, COL7A1, SLC25A45, IGFBP2, PTAFR, TBKBP1, PTCH1, H1-0, KDM5C, COL24A1, IQCC, CREB3L4, MBD5, ZFP36L1, ZNF329, ZSWIM4, GNPTAB, C2, MRRF, HHAT, SLC25A44, PAIP2B, LONRF3, ABCA1, CDC42SE1, DUSP19, CASP7, TIFA, CCL20, MMP2, ZNF852, ATP6V1C1, PARD6B, CPT2, IER5L, IGDCC4, PLIN2, PANK1, ZNF551, KLHL15, BRWD3, PSAP, CYB561A3, CLMN, HUS1B, STOX2, ABTB2, USP21, ZNF7, RHBDD3, PCNA, TLK1, LZTS3, CD82, CXCL8, TMEM41A, MIEF1, HLX, E2F5, SAA2, SETD5, TGFBR3, SMOX, THSD1, CELSR2, CLTCL1, MTF2, GXYLT2, ACVR2B, NFATC3, ENTREP1, AARS1, MATCAP2, GALK2, DNMT3A, ZNF202, EBI3, SLC48A1, UHMK1, MT-ND3, C2CD3, PLAGL2, DTX3, ZMIZ1, LY96, TMEM138, PRDM4, MED6, VWCE, SAA1, ESR1, LRRC61, ZSWIM6, SLCO2B1, USP6NL, ICAM4, ARSL, SLC31A2, RADX, TREM1, PTGR1, HOXC13, GBA2, ERI2, GDF15, CD74, COXFA4L3, TYW2, RNF144B, NDC1, RNFT2, HKDC1, G6PD, ISCU, SLC30A1, GADD45A, SCNN1D, PCED1B, ATXN7L3B, TGFBRAP1, ZNF212, DPP4, MAP1A, NCR3LG1, LRRC8B, CCDC148, AGO2, KLLN, TNFSF9, THAP10, CCL26, TMEM79, MXD1, ZDHHC11, WDR53, LTB4R2, HRH4, ZNF256, LIAS, ENO2, HMOX1, CABYR, HMBOX1, CYSRT1, BCO2, TIMMDC1, RTN3, TIMP4, PKD1L2, GLI1, ICAM1, CXCL2, ZFYVE9, GLP2R, MIF4GD, SLC39A9, GRHL3, FAM86B1, ZNF680, ACBD6, NECTIN4, AKT3, BLTP3A, CDC37L1, BEST3, C17orf58, ASAP1, TMEM63B, BAZ2A, SLC49A4, SLC35D2, ADPRH, RNF2, PPP1R14C, ZSWIM5, GRIN2C, FAHD2B, MCTS2, HEATR6, DENND11, GPR156, DTNB, SH3TC1, OARD1, HIPK2, GATM, PIM2, TAF9B, KCNE1, RIMS4, ZNF263, NFKBIE, EPS15, NHLRC1, IRS2, DCLK3, SYN1, SLC31A1, ZNF138, SEL1L3, RAB38, SESN1, TNRC6B, ZNF630, PATL2, ZBTB34, HOXD8, HTATIP2, GID4, AOC3, PLCXD2, TIGD1, UCP2, CLDN1, ASCC1, BEST1, ICOSLG, LMBR1L, ADTRP, ONECUT2, NKIRAS2, ZP3, NPAS3, ARHGAP19, HDHD3, HIF1AN, TTC9, AREL1, APBB2, PLA2G4C, FBXO22, ZNF596, PRR5L, LRRC39, CXCL1, ANKRD46, FAM217B, COL1A1, GCNT3, QSER1, LRRC57, TRIAP1, RNF139, CPSF4, PLEKHH1, TP53INP1, TBC1D22B, RNF185, FASTKD5, IL20RB, KCTD21, RAB29, ATF3, FIZ1, ZNF706, SRRD, CHST15, PIGA, HTRA3, FAM120C, TMEM164, FBXO27, SYNPO, TXNRD1, FAM91A1, FAM222B, SFMBT1, SQSTM1, PATL1, BBC3, IL32, SLC7A6, PPM1D, GALC, PARP6, ANKRA2, RCC2, DCAF6, CELSR1, ZNF667, MBD6, MLXIP, HOXC8, VASH1, TRIB1, ALDH3A2, PRUNE1, MT1G, L2HGDH, PRDM11, SLC68A1, ZNF652, FDXR, PTPRJ, CMTM4, HOXA9, ZNF619, NKX3-1, DNAJB13, MT1E, RASL11B, TXN, DUSP5, MVB12B, ZC2HC1C, MCTP1, ACAD8, SRRM3, LCA5L, PHYHIP, MMP3, M6PR, AJUBA, MT1X, PDZK1IP1, NXPE3, CADM1, FER1L5, SYNGAP1, AMMECR1, CPA4, RAD51C, OTUD7B, IL34, ZNF232, DCP1B, ANGPTL4, EGR2, PHF7, EPB41, FAM131A, PDE6A, ZBED8, CYFIP2, KCNG1, OXSM, SCN1B, SLC11A2, IFNAR2, ITIH3, CD14, KMT2D, ZSCAN29, TUSC2, AVL9, PAQR7, ZNF620, AZIN2, NEMP2, LBR, CPE, SLC46A3, SLC7A10, PGAP4, CDC14A, COL1A2, FAIM2, SNX27, CUTC, ASTN2, FRAT2, PCDHAC2, WWC1, SH2D4A, TULP4, UCP3, CTSA, G3BP1, TRIM35, TOP3B, LACTB, KLKB1, SPSB1, E2F6, ALAS1, SLC47A1, PDE7A, RASSF5, FNIP1, AKAP3, DICER1, STK4, TBP, COL4A1, CACUL1, SLC38A6, AMIGO2, RBM47, WASHC2C, SCAMP5, CXCL6, ARID1A, MAP3K10, USP54, STRADB, BLMH, CCND2, PTBP3, PLTP, LYPD5, SFXN5, IDH1, DNHD1, SRXN1, CNOT6L, PIM1, GAN, ZCCHC2, ZKSCAN4, NFE2L3, CYREN, BTBD3, IL1RAP, SLC5A6, TMEM59L, SNAPC5, AGFG1, PLEKHF1, PTPDC1, SESN2, FTH1, BNC1, ATP13A3, MAP3K4, PF4, LEF1, STARD5, ARAP3, SMAD7, TMPPE, CUL3, TFEC, NFKBIA, KHNYN, ARNT, MTARC1, SPARC, NAV2, NEK4, CEACAM19, TEX22, KLF11, NRAS, LAMA1, PMAIP1, TADA2A, UGCG, RNF38, BIRC3, TMCC2, ATP6V1A, TKT, TSPAN7, NPL, KDM4D, RTL6, AHCYL1, TSKU, BHLHE41, PPP4R3A, NAA60, FBXO32
Column: 41419_2022_5262_MOESM6_ESM.xlsx-Fig_2D_MSC_targeted_RNF4-Up
Caption: as genes that require RNF4 for their mRNA expression (Fig. 2C–F and Supp. Table **S1**)  Table S1

Genes (1109): PPIC, GLYCTK, VEPH1, SUCLG2, PCSK6, SACK1D, DYNLRB1, INTS12, CDK1, C6orf132, STT3A, MASP1, TOR1AIP1, UFC1, NR1H2, LDB3, RIMS1, NOMO2, GAS2L3, ATP5ME, OGDH, AGK, SGCD, XYLT1, MYADM, SLC44A2, CDH15, SREK1IP1, E2F2, METAP1, AHCYL2, MICAL1, HNRNPUL2, ATAD3A, PKMYT1, POLD3, RBFOX2, PCDHGA6, FKBP14, DGKQ, HIGD2A, SH3KBP1, CCDC81, QPCTL, ACTL10, CPPED1, STK16, CNTNAP3B, RHBDF1, MARK2, XRN2, DYNC1I1, PCLAF, RABEP1, VTI1A, POLR2L, ATXN10, CDH3, SCUBE3, APPL2, DHTKD1, BPNT2, B3GALNT1, RAB2A, KRTAP1-1, NLGN1, BTD, HIGD1A, PLD2, GDI2, LSS, YWHAB, IDH3A, PGLS, SMARCD3, TMBIM4, ITPRIPL2, PIMREG, BRIP1, MICU3, SMARCD2, OGFOD3, TSPAN4, PEX26, EIF2B1, IL17D, ACTG1, DAG1, FAM32A, EGR1, CDC42, ERMN, NMT1, PTMS, BLM, TGOLN2, HHIPL1, GNAQ, SIGIRR, PPP1R12C, SLBP, SPATA20, ATP6V1H, IPCEF1, CNPY2, SYT16, HDDC2, DYNC1LI2, TBC1D10B, ERLIN2, OPTN, SLC14A1, DNM1L, S100A3, SEPTIN6, RNF4, LLPH, MBTPS1, NREP, SLC38A11, JPH2, BAIAP2L2, ARMCX3, LHPP, ANO8, JAM3, WASF2, CGREF1, GOPC, CLN5, RASGRP2, RGMB, FRMD4B, STK17B, PLOD3, PCDHGC3, LMNA, KYAT3, PHF6, PRSS3, DDX18, BCR, UBE4B, ECE1, ACOT7, IFITM2, SRRM2, STAMBPL1, WBP1L, SEMA3F, DDX54, ATG12, ACSL1, KIF4A, TMEM167B, ANKS1A, LEO1, PIGB, TMEM243, ATP11C, PLXNA1, PIK3R1, ORC6, PI16, ANKDD1A, TONSL, MFN1, CUEDC1, SMTN, GNPNAT1, PRELP, SSH1, CALHM2, WWTR1, TUBG2, HNRNPA1, CPNE1, ACOX2, ADI1, ACOX3, PDIA4, TMEM175, NIT2, SMPD1, CAST, LYAR, KLHL7, FLT1, FRRS1L, PKNOX1, TCIRG1, NADK, GALNT11, SPTLC1, MAN1B1, SRPK1, DIMT1, YTHDF1, ANXA11, ADRA2C, NFIX, KRT34, PRKAR2A, ATP6V1D, ADAMTS7, MAF1, GMFG, ADSL, PCYT1A, USP20, RWDD4, FKBP7, MCM4, DLG3, PPP2R3A, CHERP, TACC1, FEZ2, USP36, GNS, MAPKAP1, E2F1, NAPEPLD, CCDC190, PCNT, ACTN1, FARP2, CKAP2L, POP4, CCNDBP1, MAP3K6, IMPA1, ACTR2, RPE, NCAPD3, MAPK9, FAM177A1, PFDN4, RTN4RL1, LAMB1, CCNY, TRAPPC9, MXRA8, MCM3AP, PPP3CC, CHPF, RCAN3, RPIA, LINGO1, GAL, MRPS15, ABCC4, LPCAT4, TMEM204, VSIR, DECR2, NUDT16, PHF13, CALU, PBK, PRG4, IKBKB, ABHD8, LPAR1, SEPTIN1, DEPDC1, KDELR2, CRIP2, FBH1, KCNK1, PRPF31, LOXL1, RSL24D1, VCL, CDCA8, RILPL1, PHETA2, RPRD1B, AP2M1, LPIN1, PIP4K2A, FIP1L1, CAMKK2, RDH5, UVRAG, HPCAL1, SNX7, SURF6, HAS2, CRELD2, CDK2AP1, KDM1A, PTN, LRRC2, RTL8C, PCDH18, RPF2, PRUNE2, PHAX, CHSY3, SMC1A, UBFD1, DLGAP4, PENK, PJA1, PAK4, EFEMP2, TMEM50B, F2R, DAB2IP, BACE1, HOXC10, DGCR2, CRELD1, PRKRA, PRRC2B, TSLIG3B, PI4KA, UBA5, NIFK, TCF19, MAGT1, LMOD1, FES, MANF, STUB1, PARM1, TRH, DDX23, RTF1, SUPT16H, DPYSL3, FGFRL1, SYNPO2, SPON2, DOK5, SSR2, AUP1, SGMS2, FECH, ZNF738, OXCT1, NIPSNAP2, ROBO2, HSD3B7, CDCA3, B3GNT2, MFAP5, UBQLN2, CORIN, SPDL1, DOP1B, SGIP1, UTP6, BUB1B, EGLN2, NOMO1, IL17RE, ADAM15, TWSG1, TMX3, RNASEH1, MAPK11, DOCK1, EIF1AX, TMED7, ANP32A, SPIDR, AURKB, CAV1, ABHD15, KCTD5, DNAJC1, DNAJB11, ITGA9, ITGA10, RAB40B, YWHAE, EXT1, IMMT, MXD3, LMF2, THEMIS, REEP3, LIMS1, RNF14, RUFY1, CCDC51, ACAA2, PSMC3IP, KIF11, CD151, STX2, CTDP1, EEF1AKMT2, CNN1, ALDH1B1, TEP1, ACAP3, NNT, TMSB4X, ACER3, FBXL2, KLHL9, KCTD9, PHLDA2, ERLIN1, CASP3, CAVIN1, DENND3, RBL1, ALPL, APELA, SERF2, CDK7, ABRACL, EPB41L4A, SGCB, PJA2, ARB2A, SUN2, MTMR9, CAPN2, LAMC2, RMDN1, EFNB2, NOMO3, TTC31, CAMLG, SGTA, FIG4, CHMP6, NEK3, WDHD1, ACOT1, KCNK2, BLOC1S4, TBCD, EHBP1L1, STMN1, TBX18, TM4SF4, AP2A1, C1QBP, ATL1, MCM10, UTP11, THY1, EPB41L3, SLX4, RNF8, CEP55, SRP68, ADIRF, EDEM2, LY6K, CIBAR1, CAP1, DHRS1, RAB14, PDK1, EID3, TXNDC9, ATP6AP2, NPDC1, PI4K2B, ZNF789, VASP, RAB11A, PAFAH1B2, CAV2, PCNP, NRBP2, TSPO, RASL12, LZIC, EXD2, SH3PXD2B, SCN3A, PLXNB3, TAF7, DTL, SSBP4, RBMS3, MTLN, ANK3, MSRA, CLEC3B, CSF2RB, RPL23A, LNPK, SNED1, CKB, TAPBPL, PCYOX1, OLA1, KIRREL1, AP3D1, UTP25, UBP1, SLC33A2, C8orf82, VASN, PAICS, RAD51AP1, SLC39A13, MAP7D3, LDLR, PITPNM3, C19orf12, LPCAT1, EBF3, NMRK1, LSM14B, MARCKS, REEP5, UBE2J1, PPIL2, INF2, ANG, HACD1, HGF, NIPAL3, DSCC1, LRRC8C, MRAP2, SIGLEC15, PPP2R5D, CANT1, KPNA3, ATOSB, PSME3IP1, PLEC, P3H2, GREM2, LRBA, C8orf34, KATNIP, TLN1, GRAMD1A, MRFAP1L1, AJAP1, PSG5, SDCCAG8, RGS5, NDFIP1, MAPKAPK2, TK1, TIRAP, CAMTA2, ZFP28, CTSZ, LDB2, CD248, PSMD8, CYB561, SLITRK1, UBR7, KRT14, DCLK1, ELFN1, PODN, ALCAM, FCRLB, GRB2, MAST3, PLCL1, ULK1, PIGW, SLC24A3, NCALD, SNRNP27, PAFAH1B1, ANOS1, CTNNA1, PNKP, TTF2, EMILIN1, REXO4, OLFML2B, BZW2, MBTPS2, PDCL3, EHD4, C9orf40, PPFIA2, RMC1, CHORDC1, CHST11, CSTPP1, MYOF, PPP2R5C, RBM8A, AKT1S1, BRMS1L, BLOC1S6, AMPH, STX12, RPS6KB2, SLIT3, ZHX3, COL11A2, CHD1L, AK5, GRSF1, GALNT2, TM4SF1, DDX24, DENND6B, PLOD1, PALMD, ARMCX1, TOMM34, POLR2F, CD63, SFI1, RPL41, C12orf75, TMA7, TRIR, HMGN4, NIN, LRRN4CL, LRRC8A, UBA1, PABIR2, LRP1, AEBP1, MEOX2, FAM114A1, GTSE1, MYO1D, DOCK9, PLCB3, DSEL, BCL7C, TACC2, SPTBN1, HDGFL2, TRPC4, ARL6IP6, ACAN, LRRC3, DNALI1, TMEM168, GRK6, SRF, TMEM128, RPRD1A, TPM2, VCP, DNAAF10, STK32B, DELE1, CXXC5, CKAP4, FAM161B, CDT1, SLC41A3, PBLD, PPM1F, ARFGAP3, RAB30, HOOK3, PURB, POPDC3, INTS3, ACBD5, RAC1, MAN2B2, ANLN, COX7A1, GNA14, KCNQ5, GM2A, TINAGL1, HLA-E, MAP6, TNXB, RSU1, RABIF, NAGLU, SERPINA9, PPIB, CDKN2D, FOXM1, POLR1G, MYPN, PRKCA, PSCA, NBN, IL13RA1, BARX1, FAIM, FGF5, TRIM44, MRPS10, PEX39, NOTCH3, SGSH, MALL, CDYL2, SH3RF1, UBE2L3, ENDOD1, GPD1L, NEXN, USP7, NCOR2, PUM3, B4GALT1, RELN, PARP4, CHST3, HOMER3, MYH11, PIP5K1C, PPP2CA, PTH1R, EGR3, ARHGEF17, ACVRL1, EHD2, NOP10, PTPN3, RER1, APOBEC3B, SRI, CHTF18, PLPPR4, SKAP2, BRI3BP, ZC3H18, RPL36AL, CD320, HMGN1, PLEKHG2, CNOT9, MED11, NSF, FARP1, MAEA, CEP89, HRCT1, FANCA, MYO9B, RPS6KA6, DEGS1, EXT2, SLC37A1, KIF23, CDC45, NIPSNAP3A, CLIP2, CLMP, FGL2, WDR1, GRB14, COL6A2, HAUS1, DAGLB, MAP2K3, ARFIP1, HCFC2, FKBP9, RABEP2, GLYR1, MR1, EBNA1BP2, PDE4A, MATCAP1, TRPM4, HDAC7, DPP3, COX7B, FAM120B, SRSF4, SMIM10L1, IRAK1, MTPN, ARC, HHIP, RHOBTB2, S100A6, NGEF, NLN, MPG, UPRT, CEMIP, NPHP4, FKRP, TCEAL4, ATAD5, PYGM, LGMN, CD36, MICAL3, MAP3K20, OXTR, DCXR, VTI1B, DCAF4, SHANK2, IFT57, RPL7, ADAMTSL1, RAB27B, SLC25A14, IGSF1, OCEL1, KISS1, CENPM, NCKIPSD, SRPK2, MINDY3, WFDC1, MRPL35, SULF1, TENT5B, EMB, NDUFA2, EHBP1, RPS26, BRD7, PDLIM5, GNAI3, FOXK2, SELENOT, NGRN, RFTN1, MTCH2, OSR1, TMEM192, MAGEH1, PPP1R21, MEAF6, ZFTA, MCRS1, SYTL2, VAV2, TLE5, SLAIN2, C11orf87, MCFD2, LRP12, ACTC1, COL5A3, GPCPD1, ADCY5, NEURL1B, SCARF2, ANPEP, CC2D2A, TNS1, PLK1, CD99, SCO1, MYO10, REXO1, NFASC, NMNAT2, MADD, MKNK1, SPAG9, AGMO, DECR1, WWC3, AMD1, VPS29, PDIA6, MOB4, KCNQ4, CHD3, SUSD5, FKBP2, TCF25, ADISSP, DLST, OSTF1, ITGB1BP2, GRIK2, ARMCX2, PCOLCE, FITM2, DNAJB1, TST, ACAA1, C8orf76, PTGIR, SERINC3, ITGB1, FAM3C, MRPL28, IFFO1, BMPER, CTIF, GRAMD1B, ARHGEF11, TCF3, CRK, CENPK, JMJD8, ACP2, PCSK9, ACAT1, SLC45A4, RRM2, PPP1R2, ARL10, CEBPZOS, RAD23A, HMMR, DPY19L1, KIFC1, GIT2, TGFB1I1, MKI67, H2AJ, TIMP2, STIP1, SET, TCEAL1, MMP24, XRCC5, CYB561D1, GTF2E2, HDAC11, LMNB1, MAPK8IP3, STARD3, IWS1, ATP2B4, FAM131B, MYDGF, EEPD1, ZYG11B, RAVER2, CAB39L, NGLY1, ADK, MAGI1, CA5B, KIF18B, BTBD1, IQGAP3, WIZ, BEX4, DLGAP5, PARVA, CAP2, EEF1AKMT1, HAS3, PCDHGA12, HERC4, GTPBP6, DMC1, SPTY2D1, ESCO2, NDC80, CDKN3, MCM3, SPC25, THRA, NCBP3, REPIN1, FAM111B, RTL8B, CDC42BPB, ANXA2, RCOR1, THRAP3, SIPA1L1, ZFP36, MYO1B, ARMC5, COL22A1, EXOSC10, ARSB, CNST, CREBL2, PTGS1, MRPL44, GNA12, COQ5, SPAAR, WIPF1, CDC123, PLXNA3, SNAPC2, APC2, KIF20A, HAPLN3, KCNMB1, SMARCA4, RPS6KA4, BRF1, DDX10, MRPS21, ARHGAP39, NUF2, NTN4, TICRR, SPG7, DENR, ZNF282, TTLL11, RNGTT, NOM1, HYAL2, A2M, SUB1, DLX1, FBRSL1, ANXA6, BMPR2, MYD88, ARHGAP17, PACSIN2, CYP27C1, DDAH2, CAPRIN1, DMAP1, HNRNPLL, ANGPTL5, CNPY4, FAM180A, CERK, DPM3, CENPF, INSC, VARS1, NEK2, TBC1D25, PHYKPL, DIAPH3, RFK, TPX2, ACTA2, GNAI2, GALNT18, CENPA, RNH1, HS3ST1, TP53I13, MAP1LC3B, TRPC1, PCOLCE2, ARPC2, CPNE3, MSR1, RCN2, STK39, S100A4, RPS6KA3, LYNX1, ASMTL, CYTH2, TUSC3, FAAH, MLC1, BRD9, TAFA5, DNAJC14, TRPV4, ASPN, RDX, C11orf96, ARHGEF9, IRAG1, PMM1, SPCS3, NOL7, RBPJ, UBE2C, TOM1L2, MGLL, FAM219B, TNFSF12, RAB27A, SOS1, INTS1, PPIP5K2, MECP2, EGFL7, SAPCD2, URB1, GAP43, CHMP3, KHDRBS3, FCRLA, UFM1, KRT9, CBFA2T2, VPS4B, HJURP, POMT1, NCAPG, SLC35F5, LRRC41, DYNLT3, TRIM59, ERP44, TMEM231, UBN1, ACE, RAB8A, MYBL2, B3GALT6, NPTN
Column: 41419_2022_5262_MOESM6_ESM.xlsx-Fig_2D_MSC_targeted_RNF4-Down
Caption: as genes that require RNF4 for their mRNA expression (Fig. 2C–F and Supp. Table **S1**)  Table S1

Genes (146): SAMHD1, CYP7B1, CCN4, CORIN, OAS1, H2AJ, AOX1, PRR15, HCN2, OSBPL5, IFIT2, GADD45B, PTGER2, TRABD2B, CHST2, CADM3, BCAR3, ADRA1B, DIXDC1, ENC1, ZHX3, PAX9, PYGB, BMP6, ISG15, SAA2, THEMIS2, RELB, OASL, NEBL, OLAH, NPAS2, UCN2, AFAP1L1, IFI6, TLR2, TMEM164, ETS1, NR2F1, CXCL2, FBN2, CXCL5, TNS4, GCLC, PARP12, CPM, CAMK2N1, CXCL3, CRLF1, ERRFI1, HCK, TMEM184A, CNR1, IRS2, SEC14L2, OMD, BST2, FSTL3, TRNP1, ABLIM2, OAS3, CMPK2, IL34, ADPRHL1, ZFP36, CITED4, ZBTB16, DUSP1, COL8A1, B3GNT5, IL18, IRF7, NAV2, HERC6, PLXNA2, PCDH9, NRCAM, APOL2, IFI27, APCDD1, CXCL8, CALCOCO2, PRELP, APOD, MCTP1, RSAD2, ARHGEF18, MYOT, COMP, HIP1R, GFPT2, CIDEC, PER1, ANKRD1, IGFBP2, BIRC3, CX3CL1, ALPL, UPP1, FAM167A, KIAA0040, GLUL, ARRDC2, ICAM1, PMAIP1, SLC7A2, TYMP, TRIM14, TIMP4, C5AR1, FKBP5, LAMP5, IFI35, MX1, RGCC, TIPE3, CXCL6, SHISA9, CXCL1, IFIT3, GMPR, MT2A, PF4, OAS2, CYP19A1, NFKBIA, CIMAP1B, MEFV, IKZF2, FPR1, IFIT1, INSC, ITGA5, SAA1, NPTX1, SLC16A12, EMP1, PLSCR1, CCL20, DUSP5, GLDN, SP110, ARHGEF28, MGLL, TSC22D3, TMEM255B
Column: 41419_2022_5262_MOESM6_ESM.xlsx-FIG_Supp_2A_-_hBMSC_diff-UP
Caption: as genes that require RNF4 for their mRNA expression (Fig. 2C–F and Supp. Table **S1**)  Table S1

Genes (90): IGSF1, F2RL2, ERMN, MEST, MSR1, HGF, TMEM200A, LNP1, FGFR2, SEMA3A, RASSF2, FAT3, LANCL3, CCND2, SPTLC3, GALNT16, PADI2, LRRN4CL, MN1, RFX2, WDR17, SAMD3, PARD6G, ADGRL2, EXOC6B, CADM1, CLCA2, KCNAB1, DPP4, MASP1, LGI4, THBD, MAF, SYTL2, PPFIA4, EPGN, GJA1, OCLN, STYK1, MMP2, DIPK1A, IFTAP, GAP43, PAMR1, NTRK3, CSF2RB, LYPD1, PSD3, CACNA2D1, SLC2A12, TTN, CYFIP2, MAP3K7CL, LRRC17, PTPRZ1, RGS5, TRO, FLG, DBP, KALRN, CD36, MXRA5, PKNOX2, NEK10, RASSF9, LOXL2, ANK3, ADAMTS1, ACVR1C, SPEG, MYH10, SEMA3D, TRIM67, PTGFRN, IL13RA2, STARD5, PER3, PALMD, AKR1B10, PLA2G4A, ARHGAP28, CIART, STOX2, TRH, ITGB8, INSYN1, ZMIZ1, ODAD2, NCKAP5, NET1
Column: 41419_2022_5262_MOESM6_ESM.xlsx-FIG_Supp_2A_-_hBMSC_diff-DOWN
Caption: as genes that require RNF4 for their mRNA expression (Fig. 2C–F and Supp. Table **S1**)  Table S1

Genes (237): HGF, TNS4, MYOT, STARD5, UCN2, EMP1, AKR1B10, RASSF9, WDR17, ARHGEF18, PF4, TIMP4, GLUL, GALNT16, DUSP1, ODAD2, SAMHD1, SPEG, CXCL1, IFTAP, ITGB8, TMEM184A, DBP, APOL2, CNR1, CLCA2, CALCOCO2, THBD, INSYN1, CRLF1, SEC14L2, IRF7, EXOC6B, GJA1, GFPT2, IFI27, CXCL5, CYP19A1, KIAA0040, PCDH9, AFAP1L1, PER3, ERRFI1, IKZF2, CHST2, IFIT1, KCNAB1, IL18, ADRA1B, MEFV, MYH10, THEMIS2, OAS1, ALPL, BST2, GADD45B, SLC7A2, MT2A, ETS1, NEK10, SPTLC3, CSF2RB, LGI4, OAS2, CX3CL1, MEST, SP110, KALRN, PPFIA4, LOXL2, ERMN, ARHGAP28, PER1, NAV2, NRCAM, IL34, PLA2G4A, ISG15, ANKRD1, CIMAP1B, NFKBIA, PARD6G, RELB, PARP12, PSD3, ZHX3, CXCL8, DPP4, TSC22D3, NEBL, ANK3, IGSF1, ARRDC2, GAP43, IL13RA2, CCN4, CADM1, CCL20, HCN2, LYPD1, TRNP1, DIXDC1, SYTL2, PLSCR1, PADI2, CIDEC, SAA1, CAMK2N1, MMP2, SAMD3, MX1, CXCL3, MSR1, RASSF2, STYK1, SEMA3A, EPGN, MN1, CORIN, ADAMTS1, PALMD, ICAM1, CACNA2D1, HCK, NPAS2, RFX2, PTPRZ1, OSBPL5, HERC6, ENC1, FSTL3, TLR2, CITED4, BCAR3, ACVR1C, CCND2, MGLL, RSAD2, RGCC, GCLC, CIART, PRELP, FGFR2, FBN2, FPR1, NET1, TRIM67, UPP1, TRABD2B, NR2F1, CPM, B3GNT5, MCTP1, H2AJ, PTGFRN, STOX2, CMPK2, APOD, ITGA5, PAX9, ARHGEF28, TRIM14, PTGER2, FKBP5, APCDD1, CXCL2, LNP1, OLAH, ZFP36, NPTX1, GLDN, LRRN4CL, PRR15, PAMR1, FAM167A, ADPRHL1, NCKAP5, HIP1R, TRH, C5AR1, TMEM164, IGFBP2, CXCL6, GMPR, FAT3, IFIT2, MARCHF10, RGS5, TRO, CD36, CYFIP2, COMP, TTN, PMAIP1, OASL, FLG, TIPE3, TMEM255B, MASP1, MXRA5, SHISA9, SLC16A12, MAF, SLC2A12, INSC, AOX1, LRRC17, PYGB, IRS2, MAP3K7CL, F2RL2, DUSP5, ADGRL2, OAS3, TYMP, ZBTB16, TMEM200A, DIPK1A, OMD, COL8A1, SAA2, IFI35, OCLN, LAMP5, PLXNA2, LANCL3, IFIT3, CYP7B1, SEMA3D, PKNOX2, BIRC3, ZMIZ1, CADM3, NTRK3, IFI6, BMP6, ABLIM2
Column: 41419_2022_5262_MOESM8_ESM.xlsx-scrambled_treated_vs_untreated-padj_0_05
Caption: Table S3

Genes (236): ERRFI1, CAMK2N1, FAM167A, FSTL3, ZBTB16, HIP1R, MEST, ITGA5, ZMIZ1, CHST2, HCK, MGLL, C5AR1, ODAD2, CX3CL1, PADI2, CYP7B1, MEFV, ZHX3, AKR1B10, NPTX1, CIDEC, COMP, RGS5, TLR2, AFAP1L1, RELB, F2RL2, OSBPL5, HERC6, WDR17, INSYN1, MT2A, DIXDC1, GALNT16, NTRK3, KALRN, NEBL, PER3, ARHGEF18, OLAH, APOL2, SAMD3, HGF, UPP1, FGFR2, BST2, SLC2A12, EMP1, APOD, SEMA3D, ADGRL2, KIAA0040, SLC16A12, TIPE3, FKBP5, TTN, INSC, SAMHD1, CXCL5, CIART, MX1, SEC14L2, GMPR, OAS1, PAX9, ITGB8, RGCC, PTGER2, PER1, SHISA9, BIRC3, LRRN4CL, EPGN, CCL20, ARHGAP28, MAP3K7CL, NET1, LYPD1, CORIN, GFPT2, FPR1, DIPK1A, NR2F1, PRELP, LRRC17, RASSF9, GADD45B, IFIT2, MN1, IFI27, IFI6, TMEM200A, NAV2, GLDN, TIMP4, LGI4, TRO, FLG, SLC7A2, SPTLC3, ZFP36, LOXL2, CXCL3, GJA1, TMEM164, STOX2, APCDD1, ADRA1B, IRS2, IL34, ENC1, STARD5, THEMIS2, PLXNA2, LAMP5, OAS2, OASL, TRIM67, NFKBIA, CXCL6, BMP6, TRIM14, CPM, CIMAP1B, MASP1, ANK3, GAP43, MSR1, IRF7, TMEM255B, ADPRHL1, ARHGEF28, TYMP, CYP19A1, GCLC, CLCA2, TNS4, PKNOX2, CADM1, BCAR3, HCN2, CITED4, TMEM184A, CACNA2D1, LNP1, KCNAB1, RFX2, TRABD2B, PLSCR1, DPP4, CD36, IL18, ANKRD1, ADAMTS1, CADM3, OMD, CRLF1, GLUL, PTGFRN, CNR1, TRH, SAA1, MAF, IGSF1, CXCL8, SPEG, PPFIA4, ICAM1, NCKAP5, SP110, SEMA3A, MXRA5, CMPK2, PRR15, IL13RA2, PYGB, CALCOCO2, IFTAP, DBP, ERMN, NPAS2, THBD, EXOC6B, PARP12, NRCAM, CXCL1, IFI35, PCDH9, DUSP1, CSF2RB, OCLN, STYK1, ACVR1C, IGFBP2, PSD3, ARRDC2, UCN2, NEK10, DUSP5, ABLIM2, CYFIP2, PMAIP1, IKZF2, IFIT3, ETS1, MYH10, LANCL3, MYOT, SAA2, MMP2, CCN4, PF4, TSC22D3, FAT3, MCTP1, OAS3, AOX1, PALMD, CXCL2, FBN2, COL8A1, SYTL2, B3GNT5, PLA2G4A, RASSF2, PAMR1, H2AJ, CCND2, PTPRZ1, PARD6G, IFIT1, ALPL, ISG15, RSAD2, TRNP1
Column: 41419_2022_5262_MOESM8_ESM.xlsx-scrambled_treated_vs_untreated-Unnamed_1
Caption: Table S3

Genes (136): MN1, RASD1, ARRDC2, PLXNA2, MARCHF10, TIMP4, GCNT3, BST1, DCLK1, OSR1, RGCC, ZFP36, B3GNT5, IER3, SLA, OSBPL5, ITGA10, SH3BP4, CIDEC, IL1R1, PTGR1, NTN4, GPRC5A, ZHX3, ENO2, IBSP, SRXN1, IGFBP6, RGS2, FBN2, FOXO1, DAB2, ZMIZ1, FLG, POMT1, PCDH9, BACH1, COL8A1, PF4, PADI2, ALOX15B, MMP15, MAP3K7CL, ALPL, CCDC148, TRNP1, STARD5, NCKAP5, SUSD2, CPM, BDKRB1, GPR63, IL11, CORIN, NLRP1, DUSP10, F3, ZBTB16, HACD2, PAMR1, PIK3R1, GK5, SHISA9, PARM1, TMEM100, SHE, CHST2, NPTX1, GATA6, RALGPS2, CYP19A1, MEST, ADPRHL1, PTGER2, SLC22A3, NRCAM, RANBP3L, CALCOCO2, CNN1, FAM222B, SYNJ2, DPP4, ITPKC, SCG2, RTN4RL1, CCN4, CTNNB1, HOXC12, TRABD2B, ITGB3, INSC, GAP43, GLDN, TSC22D3, TREM1, DPEP1, NGF, DCN, CX3CL1, DRD4, SLCO2B1, ACSM5, CD274, OMD, PLEKHO1, PDCD1LG2, SCNN1A, PER1, ANPEP, SAA2, CIART, ARMC8, HIF3A, GJA1, GPAM, ABLIM2, LOXL2, GUCY1A1, SAA1, MMP2, CREB5, FKBP5, DUSP1, SAA4, KIAA0040, MMP3, AEBP1, CNIH3, FPR1, FOS, TACSTD2, GLUL, SPP1, MTCL1, UGCG, GUCY1B1
Column: 41419_2022_5262_MOESM8_ESM.xlsx-siRNAaRNF4_treated_vs_untreated-padj_0_05
Caption: Table S3

Genes (135): SLA, FOS, ABLIM2, DRD4, GPR63, RALGPS2, CTNNB1, NCKAP5, OMD, PF4, CIART, BACH1, CALCOCO2, GJA1, TRNP1, IBSP, HOXC12, HIF3A, SCG2, ARMC8, MAP3K7CL, NGF, SLC22A3, RTN4RL1, ALPL, NLRP1, MN1, CHST2, RASD1, CYP19A1, CORIN, TSC22D3, DAB2, BDKRB1, ADPRHL1, OSR1, MMP15, KIAA0040, GPAM, FLG, IL1R1, ARRDC2, SAA4, FAM222B, SPP1, CNN1, PLXNA2, ITGA10, BST1, MMP3, SHE, B3GNT5, ZHX3, AEBP1, FBN2, OSBPL5, ITPKC, PER1, CIDEC, CCDC148, RGCC, SH3BP4, INSC, LOXL2, DCN, GATA6, DCLK1, PIK3R1, RGS2, TMEM100, ANPEP, GAP43, MTCL1, ITGB3, CNIH3, DUSP1, FOXO1, SUSD2, SAA1, FKBP5, CPM, SCNN1A, POMT1, NTN4, UGCG, CX3CL1, ZFP36, ZMIZ1, GLDN, TIMP4, PLEKHO1, CCN4, PDCD1LG2, GUCY1B1, TACSTD2, FPR1, SAA2, DUSP10, GPRC5A, NRCAM, SRXN1, DPP4, ALOX15B, SYNJ2, GK5, PADI2, PAMR1, ENO2, ACSM5, IER3, DPEP1, IL11, CD274, PARM1, PCDH9, COL8A1, HACD2, STARD5, MMP2, CREB5, SHISA9, GUCY1A1, MEST, GLUL, F3, TREM1, SLCO2B1, PTGR1, IGFBP6, TRABD2B, GCNT3, PTGER2, NPTX1, RANBP3L, ZBTB16
Column: 41419_2022_5262_MOESM8_ESM.xlsx-siRNAaRNF4_treated_vs_untreated-Unnamed_1
Caption: Table S3

Paper: PMC9509360 (part 1 of 2)
